Paper: PMC3853217
Source: Rummagene, which extracts columns of genes from supplementary tables. Genes are given as human symbols even where the study used another organism, and not in the table's order.

Column: 1471-2369-14-212.nxml--Unnamed_0
Caption: (F6), and very small LDL (F12), and negatively associated with those in large LDL (F**8**)  Correlations between sizes of lipoprotein particles and cholesterol proportions in lipoprotein fractionsCMF3F4F5F6F7F8F9F10F11F12F13F14F15F16F17F18F19F20
Genes (10): ATP5PF, F10, F11, F12, F3, F5, F7, F8, F9, MAMLD1
